Source: Rummagene, which extracts columns of genes from supplementary tables. Genes are given as human symbols even where the study used another organism, and not in the table's order.

Genes (6): CCR10, CCR4, CCR7, CCR8, CXCR3, CXCR4
Column: fimmu-16-1646669.nxml-Table_1-Receptor; fimmu-16-1646669.nxml-Table_2-Receptor

Paper: PMC12370662
